Paper: PMC11976599
Gene lists read by software from the paper's tables and supplementary files (Rummagene). Names were converted to human gene symbols, whatever the organism studied; row order is not kept.

Column: main.nxml-Table_1-Genes
Genes (15): ADAM12, ADHFE1, BLK, HEBP1, KCNK3, LY86, MMEL1, S100A12, S100A8, S100A9, S100B, SERPINE2, SPP1, TEK, TRIB3

Column: main.nxml-Table_4-Target
Genes (5): S100A12, S100A8, S100B, SPP1, TEK

Column: mmc2.xlsx-Table_A_2-Unnamed_1
Genes (2249): A1BG, ABAT, ABCA1, ABCA13, ABCA2, ABCA3, ABCA7, ABCB1, ABCB4, ABCC1, ABCC10, ABCC2, ABCC3, ABCC4, ABCC5, ABCC6, ABCG1, ABCG2, ABHD12, ABL1, ABL2, ACACA, ACACB, ACE, ACKR1, ACLY, ACP1, ACP2, ACP3, ACP5, ACP6, ACTN1, ACTN4, ACVR1, ACVR1B, ACVR1C, ACVR2A, ACVR2B, ACVRL1, ADA, ADA2, ADAM10, ADAM12, ADAM17, ADAM23, ADAM28, ADAM8, ADAM9, ADAMDEC1, ADAMTS1, ADAMTS10, ADAMTS13, ADAMTS14, ADAMTS17, ADAMTS2, ADAMTS4, ADAMTS5, ADAMTS6, ADAMTS8, ADAMTSL4, ADGRE2, ADGRE3, ADGRG1, ADGRG3, ADGRL1, ADH5, ADHFE1, ADK, ADM, ADM2, ADORA1, ADORA2A, ADORA2B, ADORA3, ADRB1, ADRB2, AEBP1, AGA, AGGF1, AGPAT2, AGRP, AHR, AIMP1, AKR1B1, AKR1C1, AKR1C2, AKR1C3, AKT1, AKT3, ALCAM, ALDH16A1, ALDH1A1, ALDH1A2, ALDH1B1, ALDH1L2, ALDH2, ALDH3A2, ALDH3B1, ALDH4A1, ALDH5A1, ALDH7A1, ALDH8A1, ALDH9A1, ALOX12, ALOX15, ALOX15B, ALOX5, ALOX5AP, ALPL, AMD1, AMH, AMPD3, AMY2B, ANG, ANGPT1, ANGPT2, ANGPT4, ANGPTL6, ANKK1, ANPEP, ANTXR2, ANXA1, ANXA2, AOAH, APAF1, APEX1, APH1A, APH1B, APOA2, APOBEC3A, APOBEC3G, APOD, APOL1, APP, ARNT, ARSA, ARSG, ASGR1, ASIC1, ASIC3, ATF1, ATG4B, ATG4C, ATIC, ATM, ATP1A1, ATP1A4, ATP1B1, ATP1B2, ATP1B3, ATP2A1, ATP2A2, ATP2A3, ATP2B2, ATP2B4, ATP2C1, ATP2C2, ATP7B, ATR, ATRAID, ATRN, AURKA, AURKB, AURKC, AXIN2, AXL, AZIN1, AZU1, B4GALT1, BACE1, BACE2, BAD, BAMBI, BCAT1, BCL2, BCL2A1, BCL2L1, BCR, BGLAP, BICD1, BIRC3, BIRC5, BLK, BLM, BMP1, BMP2K, BMP4, BMP6, BMP8A, BMP8B, BMPR1A, BMPR2, BOLA3, BPHL, BPI, BPNT1, BRAF, BRCA1, BRD2, BRD3, BRSK1, BSG, BST1, BST2, BTD, BTLA, BTN3A1, BTN3A2, BTN3A3, BTNL8, C1QA, C1QB, C1QC, C1QTNF6, C3, C4BPA, C4BPB, C5, C6orf120, C8G, CA11, CA13, CA2, CA6, CA8, CACNA1A, CACNA1C, CACNA1E, CACNA1H, CACNA1I, CACNA2D3, CACNA2D4, CACNB2, CACNB3, CACNB4, CACNG6, CACNG8, CAD, CALCRL, CALM1, CALM2, CALM3, CALU, CAMK1, CAMK1D, CAMK2D, CAMK2G, CAMK4, CAMKK1, CAMKK2, CAPN1, CAPN2, CAPNS1, CAPZA1, CAPZA2, CARM1, CASP1, CASP2, CASP3, CASP6, CASP7, CASP8, CASP9, CAT, CATSPER1, CATSPER2, CBLN3, CBR1, CBR3, CCDC3, CCL2, CCL23, CCL25, CCL28, CCL3, CCL3L3, CCL4, CCL4L1, CCL5, CCL8, CCN2, CCNA1, CCNB1, CCND1, CCND2, CCND3, CCNE1, CCNE2, CCNT1, CCR1, CCR3, CCR4, CCR5, CCR6, CCR7, CCR8, CCRL2, CD101, CD109, CD14, CD151, CD160, CD164, CD177, CD180, CD1A, CD1B, CD1C, CD1E, CD2, CD200, CD200R1, CD207, CD209, CD22, CD226, CD244, CD247, CD248, CD27, CD274, CD300A, CD300C, CD300E, CD300LB, CD300LD, CD300LF, CD302, CD320, CD33, CD34, CD36, CD37, CD38, CD3D, CD3E, CD3G, CD4, CD40, CD44, CD47, CD48, CD5, CD52, CD53, CD55, CD58, CD59, CD6, CD63, CD68, CD7, CD70, CD72, CD79B, CD80, CD81, CD82, CD83, CD84, CD86, CD8A, CD8B, CD9, CD93, CD96, CDA, CDC25A, CDC25B, CDC42, CDC42BPA, CDC42BPB, CDC42BPG, CDC7, CDCP1, CDH1, CDH13, CDH2, CDK10, CDK11B, CDK12, CDK13, CDK14, CDK15, CDK17, CDK19, CDK2, CDK3, CDK4, CDK5R1, CDK6, CDK7, CDK8, CDK9, CDKL1, CDKN1A, CDNF, CEACAM3, CEL, CELA1, CELSR1, CELSR2, CES1, CES4A, CETP, CFD, CFH, CHAD, CHADL, CHEK2, CHGB, CHI3L1, CHI3L2, CHID1, CHIT1, CHL1, CHRNA10, CHRNA2, CHRNB1, CHRNB2, CHRNE, CHST10, CHST11, CHST12, CHST13, CHST2, CHST8, CHSY1, CHUK, CILK1, CILP, CISD1, CIT, CKLF, CLCN1, CLCN2, CLEC10A, CLEC11A, CLEC3B, CLK4, CLSTN1, CMKLR1, CNDP1, CNGA1, CNGA4, CNP, CNR1, CNTF, CNTNAP3, COCH, COL10A1, COL13A1, COL15A1, COL17A1, COL18A1, COL19A1, COL1A1, COL23A1, COL24A1, COL26A1, COL27A1, COL4A1, COL4A3, COL4A4, COL5A2, COL5A3, COL6A1, COL6A2, COL6A3, COL9A2, COL9A3, COLQ, COMT, COPA, COQ8A, COQ8B, CORIN, CPA3, CPA5, CPAMD8, CPM, CPQ, CPT1A, CPT1B, CPT2, CPXM1, CR1, CR2, CRB2, CREG1, CRELD2, CRHR2, CRIM1, CRISP2, CRISP3, CRISPLD2, CRTAM, CRTAP, CRY2, CSF1, CSF1R, CSF2RB, CSF3R, CSK, CSNK1A1, CSNK1D, CSNK1E, CSNK1G1, CSNK1G2, CSNK1G3, CSNK2A1, CSNK2A2, CST3, CST7, CTBS, CTDSP1, CTLA4, CTNNB1, CTRC, CTSA, CTSB, CTSC, CTSD, CTSF, CTSG, CTSH, CTSK, CTSS, CTSW, CTSZ, CX3CR1, CXCL1, CXCL10, CXCL16, CXCL5, CXCL8, CXCL9, CXCR1, CXCR2, CXCR4, CXCR5, CXCR6, CYB5D2, CYB5R3, CYP11A1, CYP17A1, CYP1B1, CYP20A1, CYP24A1, CYP26B1, CYP27A1, CYP2C8, CYP2D6, CYP2E1, CYP2J2, CYP2S1, CYP2U1, CYP3A5, CYP46A1, CYP4B1, CYP4F12, CYP4F2, CYP4F22, CYP4F3, CYP4V2, CYP51A1, CYTL1, DAG1, DAGLA, DAGLB, DAPK1, DAPK2, DBH, DCK, DCLK2, DCPS, DCT, DDO, DDOST, DEAF1, DEFA3, DEFA4, DERL1, DGAT1, DGCR6, DHFR, DHFR2, DHODH, DHRS1, DHRS12, DHRS13, DHRS3, DHRS4, DHRS4L2, DHRS7, DHRS7B, DHRS9, DKK3, DLD, DLK1, DMKN, DMPK, DNASE1, DNASE1L3, DNMT1, DNMT3A, DNMT3B, DNPEP, DOT1L, DPEP2, DPEP3, DPP4, DPP7, DPP8, DPP9, DPYD, DRAXIN, DRD4, DST, DSTYK, DUSP3, DUT, DYRK1A, DYRK1B, DYRK4, EBPL, ECE1, ECM1, ECRG4, EDAR, EDEM2, EDN1, EDN3, EEF2, EFEMP2, EFNA5, EFTUD2, EGF, EGLN1, EGLN2, EGLN3, EHMT1, EIF2AK1, EIF2AK2, EIF2AK4, EIF4A1, EIF4E, EIF4H, ELANE, ELAVL1, ELOVL6, EMC10, EMID1, EMILIN1, EMILIN2, ENC1, ENDOU, ENG, ENGASE, ENPEP, ENPP1, ENPP2, ENPP3, ENPP5, ENTPD1, ENTPD6, EP300, EPAS1, EPDR1, EPHA1, EPHA10, EPHA4, EPHB1, EPHB2, EPHB3, EPHB4, EPHB6, EPHX1, EPHX2, EPOR, ERAP1, ERBB3, ERBIN, ERCC5, EREG, ERN1, ERO1A, ERP44, ESAM, ESM1, ESR1, ESR2, EVI2B, EXTL2, F11R, F12, F13A1, F2R, F2RL1, F2RL3, F5, F7, FAAH, FAM20A, FAM20C, FAM3B, FARS2, FAS, FASLG, FASN, FAT4, FBLN2, FBLN5, FBLN7, FBN1, FBN2, FBP1, FCAR, FCER1A, FCER2, FCGBP, FCGR2B, FCGR2C, FCGR3A, FCGR3B, FCGRT, FCN1, FCRL2, FCRL3, FCRL5, FCRL6, FCRLA, FDFT1, FDPS, FER, FES, FFAR2, FFAR3, FFAR4, FGF2, FGFBP2, FGFBP3, FGFR1, FGFR2, FGFR4, FGFRL1, FGL2, FGR, FKBP11, FKBP15, FKBP1A, FKBP1B, FKBP2, FKBP4, FKBP7, FKBP9, FKRP, FKTN, FLT1, FLT3, FLT4, FMO4, FMO5, FN1, FNDC5, FNTB, FOLR3, FOS, FPGS, FPR1, FPR2, FPR3, FST, FSTL1, FSTL3, FSTL4, FUCA1, FUCA2, FURIN, FXYD2, FYN, FZD3, GAA, GABBR1, GABRR2, GAK, GALC, GALK1, GALNS, GALNT1, GALNT2, GANC, GAPDH, GART, GAS6, GBA1, GBA2, GCK, GCLC, GDF10, GDF11, GDF15, GDF7, GDF9, GFM1, GFM2, GFPT1, GGCX, GGH, GGPS1, GGT1, GGT7, GH1, GHRL, GIPR, GLB1, GLIPR1L1, GLO1, GLP1R, GLUL, GMNN, GNAS, GNLY, GNPTG, GNRH1, GNS, GP1BA, GP5, GPA33, GPBAR1, GPC1, GPC2, GPD2, GPI, GPLD1, GPM6A, GPNMB, GPR132, GPR135, GPR141, GPR146, GPR15, GPR153, GPR160, GPR161, GPR162, GPR17, GPR171, GPR18, GPR19, GPR20, GPR25, GPR27, GPR3, GPR35, GPR42, GPR55, GPR65, GPR68, GPR83, GPR84, GPX1, GPX2, GPX3, GPX4, GPX7, GREM2, GRIK1, GRIK3, GRIK4, GRIN2D, GRIN3A, GRIN3B, GRK3, GRK4, GRK5, GRK6, GRK7, GRM2, GRN, GSK3B, GSN, GSR, GSS, GSTA4, GSTCD, GSTK1, GSTM1, GSTM2, GSTM3, GSTM4, GSTM5, GSTO1, GSTO2, GSTP1, GSTT1, GSTZ1, GUCY1A1, GUCY1B1, GUCY2C, GUCY2D, GUSB, GYPA, GYPB, GYPC, GYPE, GZMA, GZMB, GZMH, GZMK, GZMM, H1-0, H1-2, H3-3A, H3-3B, H3C2, H3C4, H3C6, H4C16, H4C5, H4C8, H6PD, HABP4, HAGH, HAPLN3, HBEGF, HCAR1, HCAR3, HCK, HCN2, HCN3, HDAC1, HDAC10, HDAC4, HDAC7, HDGF, HEBP1, HEXA, HIF1A, HILPDA, HIPK2, HIPK3, HKDC1, HLA-B, HLA-C, HLA-DRB5, HLA-G, HLCS, HMGB1, HMGCR, HMOX1, HNMT, HNRNPA1, HP, HPD, HPGD, HPSE, HPX, HRAS, HRH1, HRH4, HS3ST1, HSD17B1, HSD17B11, HSD17B14, HSD17B3, HSD17B7, HSD3B7, HSP90AA1, HSP90B1, HSPA5, HSPB1, HSPG2, HSPH1, HTR3A, HTR3B, HTR6, HTRA1, HTRA3, HTRA4, HTT, HYAL3, HYOU1, IARS1, ICAM1, ICAM2, ICAM3, ICMT, ICOS, ICOSLG, IDO1, IFI30, IFIT1, IFITM1, IFNAR1, IFNAR2, IFNG, IFNGR1, IFNGR2, IFNL1, IGF1R, IGF2R, IGFALS, IGFBP2, IGFBP3, IGFBP4, IGFBP7, IGLL5, IGSF11, IGSF8, IK, IKBKB, IKBKE, IL10, IL10RA, IL10RB, IL11RA, IL12A, IL12RB1, IL12RB2, IL15, IL15RA, IL16, IL17RA, IL17RB, IL17RC, IL18, IL18BP, IL18R1, IL18RAP, IL1B, IL1R1, IL1R2, IL1RAP, IL1RN, IL20RB, IL21R, IL23A, IL24, IL27, IL2RA, IL2RB, IL32, IL33R, IL34, IL4, IL40, IL4I1, IL4R, IL5RA, IL6, IL6R, IL6ST, IL7, IL7R, ILK, IMPA1, IMPA2, IMPDH1, IMPG2, INHBB, INSL3, INSR, IRAK2, IRAK3, IRAK4, ISG15, ITGA1, ITGA2, ITGA3, ITGA4, ITGA5, ITGA6, ITGA7, ITGA9, ITGAD, ITGAE, ITGAL, ITGAM, ITGAV, ITGAX, ITGB1, ITGB2, ITGB3, ITGB5, ITGB7, ITGB8, ITIH2, ITIH3, ITIH4, ITK, ITLN1, ITM2B, ITPR1, ITPR2, ITPR3, IVNS1ABP, JAG1, JAK1, JAK2, JAM3, JAML, JUN, KALRN, KARS1, KAT2B, KBTBD11, KBTBD2, KBTBD7, KBTBD8, KCNA2, KCNA3, KCNA6, KCNB1, KCNC3, KCNC4, KCNE1, KCNG1, KCNG2, KCNH2, KCNH3, KCNH8, KCNJ10, KCNJ15, KCNJ2, KCNK13, KCNK17, KCNK5, KCNK6, KCNK7, KCNMA1, KCNN3, KCNN4, KCNQ1, KCNQ4, KCNQ5, KCNT1, KDM1A, KDM1B, KDM4C, KDSR, KHK, KIR2DS4, KISS1R, KL, KLF5, KLHL12, KLHL17, KLHL18, KLHL2, KLHL20, KLHL21, KLHL22, KLHL23, KLHL24, KLHL26, KLHL27, KLHL28, KLHL29, KLHL3, KLHL30, KLHL33, KLHL35, KLHL36, KLHL5, KLHL6, KLHL7, KLHL8, KLHL9, KLK1, KLK14, KLKB1, KLRC1, KLRC2, KLRD1, KLRK1, KMO, KRT18, KRT8, KSR1, KYNU, L3MBTL1, LACTB, LAD1, LAIR1, LAIR2, LAMA2, LAMA5, LAMB2, LAMB3, LAMC1, LAMC3, LAMP1, LAMP3, LAP3, LARS1, LATS2, LCAT, LCK, LCN8, LDHA, LDLR, LEAP2, LEFTY1, LEP, LEPR, LGALS1, LGALS3BP, LGALS8, LGALS9, LGMN, LGR4, LGR6, LIG1, LILRA1, LILRA2, LILRA3, LILRA4, LILRA6, LILRB1, LILRB2, LILRB4, LILRB5, LIMK1, LINGO2, LIPA, LIPC, LIPE, LIPN, LMAN1, LMCD1, LMNA, LMTK1, LMTK2, LMTK3, LNPEP, LOX, LOXL1, LOXL2, LOXL3, LPAR1, LPAR2, LPAR3, LPAR5, LPL, LRP8, LRPAP1, LRRC4, LRRC4B, LRRK1, LRRK2, LRRN1, LRRN3, LSS, LTA4H, LTB4R, LTBP1, LTBP2, LTBP3, LTBP4, LTBR, LTF, LY75, LY86, LY9, LY96, LYG1, LYN, LYPD5, LYZ, MADCAM1, MAG, MAK, MAN1B1, MAN2B1, MANBA, MANF, MAP2K1, MAP2K2, MAP2K3, MAP2K4, MAP2K5, MAP3K1, MAP3K10, MAP3K11, MAP3K12, MAP3K13, MAP3K14, MAP3K2, MAP3K3, MAP3K4, MAP3K5, MAP3K6, MAP3K7, MAP3K8, MAP3K9, MAP4K1, MAP4K3, MAP4K4, MAP4K5, MAPK1, MAPK11, MAPK13, MAPK14, MAPK3, MAPK7, MAPK8, MAPK9, MAPKAPK2, MAPKAPK3, MAPKAPK5, MARK3, MARK4, MAST3, MAST4, MASTL, MATK, MATN2, MBNL1, MBTPS1, MC1R, MCHR1, MCL1, MCOLN1, MCOLN2, MCOLN3, MDM2, ME1, MELTF, MERTK, METAP1, METAP2, METRN, MFAP1, MFGE8, MFNG, MGAM, MGAT4A, MGLL, MGMT, MGP, MGST1, MGST2, MGST3, MIF, MINK1, MITF, MKNK1, MKNK2, MLKL, MLX, MLYCD, MME, MMEL1, MMP1, MMP11, MMP14, MMP17, MMP24, MMP25, MMP28, MMP9, MMRN1, MMRN2, MOK, MPI, MPO, MPZ, MPZL3, MR1, MRGPRE, MS4A1, MSLN, MSR1, MST1, MTAP, MTOR, MUC1, MUC16, MUC4, MUC6, MVD, MYDGF, MYLK, MYLK4, MYO3B, NAAA, NAALAD2, NAE1, NAGA, NAGLU, NAMPT, NAPSA, NAT1, NAXE, NBL1, NCAM1, NCEH1, NCOA3, NCOR2, NCR3, NCSTN, NDFIP1, NECTIN1, NECTIN2, NECTIN3, NEGR1, NEK1, NEK10, NEK11, NEK2, NEK3, NEK4, NEK6, NEK7, NEK8, NELL2, NENF, NFKB1, NFKBIA, NID1, NKTR, NLGN2, NLK, NLRP3, NMB, NMT1, NMUR1, NOD1, NOD2, NOG, NOS3, NOTCH1, NOTCH2, NPC1, NPFF, NPPA, NPTN, NPTX2, NQO2, NR1D1, NR1D2, NR1H2, NR1H3, NR1I3, NR2C1, NR2C2, NR2F6, NR3C1, NR4A1, NR4A2, NRBP1, NRG1, NRP1, NRXN1, NT5E, NTN1, NTNG1, NTSR1, NUAK1, NUAK2, NUCB1, NUCB2, NUP210, NUP62, OAS1, OBSCN, OCLN, ODC1, OGA, OLFM4, OLFML1, OLFML2A, OLFML2B, OMG, OPN1SW, OPN3, OPRL1, ORM1, ORM2, OVCH1, OVGP1, OXER1, OXSR1, OXTR, P2RX1, P2RX4, P2RX5, P2RX6, P2RX7, P2RY12, P2RY13, P2RY14, P2RY2, P3H1, P4HTM, PAK1, PAK2, PAK4, PAK6, PAM, PAOX, PARM1, PARP1, PARP2, PARP4, PASK, PCOLCE, PCOLCE2, PCSK5, PCSK6, PCSK7, PCYOX1, PCYOX1L, PDCD1, PDCD1LG2, PDCD4, PDE1B, PDE2A, PDE3B, PDE4A, PDE4B, PDE4D, PDE5A, PDE6B, PDE6D, PDE6G, PDE6H, PDE7A, PDE7B, PDE8A, PDE8B, PDE9A, PDF, PDGFA, PDGFB, PDGFC, PDGFD, PDIA6, PDK1, PDZD2, PEAK1, PEPD, PF4, PF4V1, PGD, PGF, PGGT1B, PGLYRP1, PGLYRP2, PHKG1, PHOSPHO1, PI16, PI3, PIGF, PIGK, PIGT, PIK3C2A, PIK3C2B, PIK3C3, PIK3CA, PIK3CD, PIK3CG, PIK3IP1, PIK3R1, PIK3R4, PIM1, PIM3, PINK1, PIP4K2B, PIP4K2C, PIP5K1A, PIP5K1C, PKD2, PKD2L1, PKD2L2, PKN1, PKN3, PLA2G12A, PLA2G15, PLA2G2C, PLA2G2D, PLA2G4A, PLA2G4B, PLA2G6, PLA2G7, PLAA, PLAU, PLAUR, PLBD1, PLBD2, PLCG2, PLD1, PLD2, PLEK, PLGLB1, PLIN2, PLK1, PLK2, PLK3, PLOD1, PLSCR1, PLSCR2, PLTP, PLXNB1, PLXNC1, PMP22, PNMT, PNP, PODN, POGLUT1, POLB, POMC, PON2, POR, PPARA, PPARD, PPARG, PPAT, PPIA, PPIB, PPIE, PPIF, PPIG, PPIH, PPIL1, PPIL2, PPIL3, PPIL4, PPIL6, PPM1B, PPOX, PPP3CA, PPP5C, PPT1, PPWD1, PRADC1, PRCP, PREP, PRF1, PRG4, PRKAB1, PRKCA, PRKCB, PRKCD, PRKCE, PRKCH, PRKCI, PRKCQ, PRKCSH, PRKCZ, PRKD1, PRKD2, PRKD3, PRKG1, PRKG2, PRLR, PRMT3, PRNP, PROC, PROCR, PROK2, PROS1, PROZ, PRP4K, PRPF4, PRR29, PRR4, PRRT3, PRSS1, PRSS22, PRSS33, PRSS53, PRTN3, PSAP, PSEN1, PSEN2, PSENEN, PSKH1, PSMA1, PSMA2, PSMA4, PSMA6, PSMA7, PSMA8, PSMB1, PSMB10, PSMB11, PSMB3, PSMB5, PSMB6, PSMD14, PSMG3, PSPN, PTGDR, PTGDR2, PTGDS, PTGER2, PTGER4, PTGES, PTGFR, PTGFRN, PTGIR, PTGS1, PTH2R, PTK2, PTK2B, PTK6, PTK7, PTP4A1, PTPN1, PTPN12, PTPN13, PTPN2, PTPN22, PTPN7, PTPRA, PTPRB, PTPRC, PTPRF, PTPRG, PTPRJ, PTPRN, PTPRS, PVR, PXDN, PXDNL, PYGL, QDPR, QPCT, QSOX1, QSOX2, RAF1, RAMP1, RAMP3, RANBP2, RARB, RARG, RASGRP3, RB1, RBBP9, RECQL, REG4, RELT, RET, RETN, REV3L, RGS12, RHCE, RHD, RIOK1, RIOK2, RIOK3, RIPK1, RIPK2, RIPK3, RIPK4, RLN1, RLN2, RNASE1, RNASE2, RNASE3, RNASE6, RNASEH1, RNASET2, RNLS, RNPEP, ROCK2, ROR1, ROR2, RORA, RORC, RPN1, RPN2, RPS6KA1, RPS6KA2, RPS6KA4, RPS6KA5, RPS6KB1, RPS6KB2, RPS6KL1, RRM1, RRM2B, RSPO4, RTN3, RTN4, RTN4R, RTN4RL1, RXFP2, RXRA, RYK, RYR1, RYR2, S100A12, S100A13, S100A8, S100A9, S100B, S1PR1, S1PR2, S1PR3, S1PR4, S1PR5, SAE1, SAMD1, SARAF, SBK1, SCARB1, SCD, SCD5, SCG5, SCGB1C1, SCGB3A1, SCGB3A2, SCN2B, SCN5A, SCN8A, SCN9A, SCNN1A, SCNN1D, SCP2, SCPEP1, SCRG1, SDC2, SDC4, SDR42E1, SECTM1, SELENOS, SELL, SELP, SELPLG, SEMA3A, SEMA3C, SEMA4B, SEMA4D, SEMG1, SENP6, SENP7, SERPINA1, SERPINB1, SERPINB10, SERPINB2, SERPINB6, SERPINB8, SERPINB9, SERPINC1, SERPIND1, SERPINE1, SERPINE2, SERPINF1, SERPINF2, SERPING1, SERPINI1, SF3B3, SFRP1, SFRP2, SFRP5, SFTPB, SFTPD, SGK1, SGSH, SHISA2, SIAE, SIDT2, SIGLEC10, SIGLEC11, SIGLEC12, SIGLEC5, SIGLEC6, SIGLEC7, SIGLEC9, SIGMAR1, SIK1, SIK2, SIK3, SIRPA, SIRPB1, SIRPG, SIRT1, SIRT2, SIRT3, SLAMF1, SLAMF6, SLAMF7, SLAMF8, SLC10A1, SLC11A2, SLC12A1, SLC12A2, SLC12A3, SLC12A4, SLC12A6, SLC12A7, SLC12A9, SLC15A2, SLC16A1, SLC18A1, SLC18A2, SLC19A1, SLC1A3, SLC1A7, SLC22A1, SLC22A15, SLC22A16, SLC22A17, SLC22A31, SLC22A4, SLC22A5, SLC24A1, SLC27A1, SLC27A4, SLC28A3, SLC29A1, SLC29A2, SLC29A3, SLC2A1, SLC2A4, SLC2A5, SLC39A6, SLC40A1, SLC41A2, SLC44A1, SLC47A1, SLC4A1, SLC5A10, SLC5A11, SLC5A3, SLC5A6, SLC5A9, SLC67A1, SLC6A12, SLC6A16, SLC6A19, SLC6A20, SLC6A6, SLC6A9, SLC7A5, SLC7A7, SLC7A8, SLC9A1, SLC9A3, SLCO3A1, SLCO4A1, SLCO4C1, SLK, SLPI, SMAD3, SMC3, SMG1, SMN1, SMO, SMPD1, SMPD2, SMPDL3A, SMPDL3B, SNAP23, SNAP29, SNCA, SNRK, SOAT1, SOAT2, SOD1, SOD2, SORD, SPACA3, SPARC, SPEG, SPHK1, SPINK2, SPINT1, SPINT2, SPN, SPOCK1, SPOCK2, SPON2, SPP1, SPX, SQLE, SRC, SRD5A1, SRD5A3, SRGN, SRM, SRPK1, SRPK2, SSR1, SSTR3, ST14, ST3GAL1, ST3GAL2, ST3GAL3, ST3GAL4, ST6GAL1, STAT1, STAT3, STAT5A, STAT5B, STAT6, STIM2, STK10, STK11, STK17A, STK17B, STK24, STK25, STK3, STK32B, STK32C, STK33, STK35, STK36, STK38, STK38L, STK39, STK4, STK40, STX1A, STYK1, SUCNR1, SULT1A1, SULT1A2, SULT1B1, SULT2B1, SUMF1, SV2B, SYK, TAC4, TACR2, TAF1A, TAFA1, TAOK3, TAPBPL, TARS1, TAS1R3, TBK1, TBXA2R, TBXAS1, TCN1, TCN2, TDP1, TEC, TECTA, TEK, TERT, TESK2, TEX101, TEX14, TF, TFF3, TFPI, TFRC, TG, TGFA, TGFB1, TGFB2, TGFB3, TGFBI, TGFBR1, TGFBR2, TGFBR3, TGM1, TGM2, TGM3, THBD, THBS1, THBS2, THBS3, THNSL2, THRA, THRB, TIMP2, TIMP3, TK1, TK2, TKT, TLK1, TLR1, TLR10, TLR2, TLR3, TLR4, TLR5, TLR6, TM2D1, TM4SF1, TMED1, TMED10, TMED9, TMEM123, TMEM9B, TMIGD2, TMPRSS11E, TNFAIP2, TNFAIP6, TNFRSF10A, TNFRSF10B, TNFRSF10C, TNFRSF10D, TNFRSF11A, TNFRSF12A, TNFRSF13B, TNFRSF13C, TNFRSF14, TNFRSF17, TNFRSF18, TNFRSF1A, TNFRSF1B, TNFRSF25, TNFRSF4, TNFRSF8, TNFRSF9, TNFSF10, TNFSF12, TNFSF13, TNFSF13B, TNFSF14, TNFSF4, TNFSF8, TNIK, TNK2, TNKS, TNKS2, TNNC1, TNXB, TOP1MT, TOP2B, TOR2A, TP53, TPBG, TPCN1, TPCN2, TPH1, TPMT, TPO, TPP1, TPSAB1, TPSD1, TRAP1, TREM1, TRIB3, TRIO, TRPC1, TRPC3, TRPC6, TRPM2, TRPM4, TRPM6, TRPM7, TRPV2, TRPV4, TRPV5, TRPV6, TSG101, TSHR, TSPEAR, TSPO, TSSK3, TSSK4, TSSK6, TTBK2, TTK, TTL, TTN, TUB, TUBA1A, TUBA1B, TUBA1C, TUBA4A, TUBB1, TUBB2A, TUBB2B, TUBB4A, TUBB6, TUBE1, TUFT1, TULP2, TWSG1, TXK, TXN, TXNDC12, TXNRD1, TXNRD2, TXNRD3, TYK2, TYMP, TYMS, UBA2, UBA6, UCHL1, UGCG, UGGT1, UGT2B11, UGT2B17, UGT8, UHMK1, ULK1, ULK2, ULK3, ULK4, UMPS, UPK3A, UPP1, UQCC3, USP47, UTP11, UTS2, VAMP1, VAMP2, VAMP8, VASH1, VCAM1, VCAN, VCL, VCP, VDR, VEGFA, VIM, VIPR1, VIPR2, VIT, VKORC1L1, VMO1, VN1R1, VPREB1, VRK1, VRK2, VSIG2, VSIR, VSTM1, VWF, WDR1, WDR5, WEE1, WFIKKN1, WNK1, WNK2, WNT11, WNT3, WNT5B, WNT7A, XBP1, XCL1, XCL2, XYLT1, YARS1, YES1, YWHAG, ZAP70, ZP3

Column: mmc2.xlsx-Table_A_3-Table_A_3_The_results_of_heterogeneity_test; mmc2.xlsx-Table_A_4-Table_A_4_The_results_of_MR_Egger_intercept_horizontal_pleiotropy_test; mmc2.xlsx-Table_A_5-Table_A_5_The_colocalization_analysis_result_of_14_target_genes; mmc2.xlsx-Table_A_6-Table_A_6_The_SMR_analysis_result_of_14_target_genes; mmc2.xlsx-Table_A_6-Unnamed_2
Genes (14): ADAM12, ADHFE1, BLK, HEBP1, LY86, MMEL1, S100A12, S100A8, S100A9, S100B, SERPINE2, SPP1, TEK, TRIB3
